Paper: PMC9265651
Gene lists read by software from the paper's tables and supplementary files (Rummagene). Names were converted to human gene symbols, whatever the organism studied; row order is not kept.

Column: cells-11-02049.nxml--Protein
Genes (6): C9orf72, FUS, SOD1, TARDBP, TRPM7, VAPB
